Paper: PMC6413923
Source: Rummagene, which extracts columns of genes from supplementary tables. Genes are given as human symbols even where the study used another organism, and not in the table's order.

Column: v1.xml-Table_2-enzyme
Genes (6): MMP13 MMP14 MMP3 MMP9 MMP8 MMP2
